Paper: PMC11508093
Source: Rummagene, which extracts columns of genes from supplementary tables. Genes are given as human symbols even where the study used another organism, and not in the table's order.

Column: genes-15-01309.nxml-Table_1-Gene_s
Genes (9): ALPL IL10 IL6 LPA NAV1 NOTCH1 PALMD PCSK9 PTH
